Source: Rummagene, which extracts columns of genes from supplementary tables. Genes are given as human symbols even where the study used another organism, and not in the table's order.

Genes (8): CTSA CTSB CTSD CTSG CTSH CTSL CTSS CTSV
Column: 42414_2024_355_MOESM1_ESM.docx-0-Exposure

Paper: PMC11573867
